Paper: PMC12043673
Source: Rummagene, which extracts columns of genes from supplementary tables. Genes are given as human symbols even where the study used another organism, and not in the table's order.

Column: Table1.xlsx-Table_4-1-Table_4-1_Pediatric_epilepsy_genes
Genes (21): GRIN2B, TBC1D24, GABRG2, FGF12, EEF1A2, GRIN2D, PRRT2, PNPO, GABRB1, SCN8A, CACNA1A, CHD2, DNM1, KCNQ2, GNAO1, KCNQ3, GABRB3, SCN2A, HCN1, ALDH7A1, GABRA1

Column: Table1.xlsx-Table_4-1-Unnamed_1
Genes (21): SIK1, FRRS1L, KCNA2, GUF1, KCNB1, SLC25A22, SLC1A2, SLC25A12, SPTAN1, KCNT1, SCN1B, DOCK7, NECAP1, ARV1, ITPA, ST3GAL3, SLC12A5, SCN1A, SLC13A5, AARS1, PLCB1

Column: Table1.xlsx-Table_4-1-Unnamed_2
Genes (21): SZT2, PLPBP, KIF5A, STX1B, STXBP1, CDKL5, PCDH19, EFHC1, CPA6, ST3GAL5, CLCN2, ALG13, WWOX, ADGRV1, CACNA1H, GRIN2A, SLC6A1, ARHGEF9, BRAT1, UBA5, GABRD

Column: Table1.xlsx-Table_4-1-Unnamed_3
Genes (21): FBXO28, ATP6V0A1, MAST3, FZR1, CYFIP2, GABBR2, GABRA5, CUX2, GABRB2, ATP6V1A, CELF2, CACNA1E, ATP6V0C, ATP1A2, KCNC2, CDK19, HNRNPU, GABRA2, ATP1A3, KCNT2, AP2M1

Column: Table1.xlsx-Table_4-1-Unnamed_4
Genes (21): SCN3A, NSF, NTRK2, RNF13, CNPY3, CAD, PACS2, CACNA2D1, ACTL6B, CPLX1, RHOBTB2, PPP3CA, SETD1B, AP3B2, SETD1A, DALRD3, PHACTR1, NUS1, NEUROD2, ADAM22, YWHAG

Column: Table1.xlsx-Table_4-1-Unnamed_5
Genes (21): SYNJ1, DENND5A, PIGP, GLS, MDH2, UGP2, DMXL2, TRAK1, PIGB, HID1, UGDH, SLC38A3, GAD1, GRIN1, NAPB, UFSP2, NRROS, GOT2, MDH1, PIGS, PARS2

Column: Table1.xlsx-Table_4-1-Unnamed_6
Genes (7): HCN2, FGF13, ARX, GABRA3, SMC1A, CILK1, SLC35A2

Column: Table1.xlsx-Table_4-3-Table_4-3_Epilepsy-related_gene_set_from_Zhang_et_al
Genes (123): ATP1A1, KCNE1, KCNK4, KCNJ11, CHD8, EHMT1, DNAJC5, AKT2, MAF, KCNQ5, CLCN6, APP, MAP2K1, GARS1, FBXO11, ASXL3, CAMTA1, DNMT1, ACVR1, BICRA, EBF3, LRRK2, EED, ACTG1, DHX16, AUTS2, CAMK2B, ANKRD11, KCNE2, GATA6, ARID2, FAM111A, KMT2A, GLUD1, CALM2, CNOT3, KCNJ5, CHD4, IRF3, BCL11B, ARCN1, CALM3, KCNH1, KCNA1, EZH2, CDK13, CHN1, KIF1A, GJA1, CLTC, CELSR1, KCNH2, ACTB, ABCC8, ELN, KRIT1, MAPRE2, KDM3B, EFTUD2, HTR2A, CDC42, ATXN10, CNOT2, FGF8, CTLA4, BRAF, DYRK1A, KCNQ1, KCNJ6, FXYD2, GNA11, KAT6A, HTRA1, GLI2, KDM4B, DRD3, HNF1B, ANKRD17, ARID1B, INSR, DLG4, ITPR1, KRAS, CACNA1D, CCM2, COMT, CERT1, GCK, FGFR2, FGFR3, BMP4, ANKH, KMT5B, ZFHX3, CIC, ALG10B, DNMT3A, AHDC1, ATP2A2, GNB1, KANSL1, KDM1A, ARID1A, ATP2B1, BICD2, GFAP, ASXL1, HMBS, ACTA2, DYNC1H1, MAPT, HIVEP2, MAPK1, CACNA1G, LMX1B, CAV3, KMT2D, AKAP9, ASH1L, MAGEL2, AFF3, DIP2B, GLI3

Column: Table1.xlsx-Table_4-3-Unnamed_1
Genes (121): POLG2, ZBTB18, PPP2R5D, RORA, SET, NIPBL, ACADSB, TRIM8, SYNGAP1, SCN5A, PUM1, NONO, RBP4, TCF4, MEN1, NIPA1, ZNF292, PACS1, SRCAP, RTN4R, NF1, PSEN2, SNTA1, SMARCA4, SMARCC2, PROKR2, RAC1, TBL1XR1, PHOX2B, RNF125, POMP, NPTX1, SATB2, SMARCE1, TLK2, ABAT, NSD2, NFE2L2, SOX2, SPOP, RRAGD, ACADM, OTX2, TOP2B, UBTF, SOX4, SMARCB1, MED13, ACOX1, ROBO1, PDYN, WDR37, SETBP1, PROK2, THRB, SHANK3, ABHD16A, TNPO2, SMAD2, NOTCH2NLC, SMARCA2, SGCE, PSEN1, MSX2, ACO2, SON, RAI1, MBD5, NAA15, ABHD12, SATB1, SERPINI1, STAG1, MN1, TTR, NOTCH2, ABCA2, STUB1, TP53, NSD1, ZEB2, PRNP, TBX1, SPTBN1, SIN3A, SETD2, MED13L, PKD1, TRAF7, SLC25A4, NR2F1, SYN2, SRP54, MYT1L, NOTCH3, PPP1R12A, AASS, SPAST, TBP, PPP2R1A, RAD21, PAK2, MYRF, ACADS, SPTLC2, SPECC1L, PRKACB, VPS4A, PTEN, RANBP2, ZMYND11, TRIP12, NOD2, TRAF3, NFIA, RYR1, NOTCH1, TBK1, RYR2, PPOX, PUF60

Column: Table1.xlsx-Table_4-3-Unnamed_2
Genes (122): B9D2, AGL, CORO1A, ALG14, COX15, CDK10, ATIC, COG4, COPB1, ADSL, CLN8, COQ5, ADA2, ARNT2, COG2, CASQ2, COA8, ATP13A2, ASNS, ALDH5A1, CC2D2A, AP3D1, ALG1, COX11, ATPAF2, COG6, BTD, BRCA2, ATP5PO, ATM, ADAMTSL2, CLPP, BUB1B, COQ9, AP4M1, ALPL, ALG8, AUH, CEP164, ANO10, CKAP2L, ASS1, ALDH3A2, ASPA, BOLA3, ATG7, ADK, CD59, C12orf57, ALDOB, ATAD1, CNTNAP1, ALG12, CLN5, CRB2, ALG9, BCS1L, ATP5F1D, CLDN16, BLOC1S6, ADPRS, COQ6, CARS2, ANK3, C2orf69, B3GALNT2, CHKB, COL18A1, ALG2, ADD3, CARD9, BSCL2, COX6B1, AMFR, CPS1, BCL10, AGA, ATP5F1E, COX4I1, ASAH1, CLN6, ATP5F1A, COG7, ALDH18A1, AP4S1, COXFA4, ALDH4A1, COQ8A, AGPS, AMT, CRIPT, B4GAT1, CCBE1, COQ2, BCKDHA, CCDC88A, COG5, AP4E1, AMACR, AHI1, AFG3L2, ALKBH8, ARMC9, COX8A, ATP6V0A2, CAMLG, ARHGDIA, ALG6, CRBN, ACY1, CPT1A, ARG1, COX10, ATP7B, ALG3, AP4B1, COLGALT1, ALG11, ASL, ANTXR1, CLN3, COQ4

Column: Table1.xlsx-Table_4-3-Unnamed_3
Genes (121): DPYS, CRLS1, DPYD, ESCO2, GMPPB, GSS, FARSB, GPX4, GCDH, EXTL3, FKTN, CTSA, FASTKD2, GET4, CTSF, CTSD, FUT8, GLE1, GOLGA2, HERC2, EN1, DNAJC12, HAX1, GCH1, GJC2, HINT1, ETFDH, EMC1, GLRB, ERCC6, D2HGDH, HHAT, GRM1, FLVCR2, ENTPD1, FOLR1, HPD, F2, GLDC, FTO, GPSM2, CYP27B1, DHTKD1, FDFT1, GLUL, GALC, GPAA1, ETHE1, DDX59, DOCK6, DNAJC21, CYP27A1, HMOX1, GGT1, EARS2, HACE1, DHCR24, EPG5, DNAJC6, FH, CSPP1, GNB5, GLYCTK, HLCS, CTH, GLB1, DPM2, GUCY1A1, DOCK8, CRLF1, HMGCS2, GRN, HEXA, FOXRED1, GM2A, GCSH, HGSNAT, GTPBP3, FA2H, ERLIN2, ECM1, CRYAB, GYS2, FBXL4, DCAF17, GFM2, ELP2, EGF, GAMT, FCSK, FCHO1, GALNT2, HSD17B4, FARS2, DPAGT1, GYS1, GFM1, FAT4, ECHS1, DHFR, GFER, DLD, HIBCH, DSTYK, HMGCL, CYB5R3, DOLK, CTC1, EIF3F, FADD, DPP9, GNPAT, DPH1, ELOVL4, DPM1, HADH, DPM3, HTRA2, FAR1, FMN2, GBA1

Column: Table1.xlsx-Table_4-3-Unnamed_4
Genes (122): NDUFB8, MKS1, LGI3, KCNJ10, IQSEC1, MYO5A, LINGO1, MAN1B1, NGLY1, MICOS13, JAM3, MBOAT7, MFF, NNT, LCP2, LSM11, LGI4, MED23, NARS2, NRXN1, MPDU1, NSUN2, LAMA5, NSUN3, MOCS1, LAMA2, MRM2, MTHFD1, IBA57, MTO1, LETM1, NDUFC2, KPTN, MRAP, NAGA, MTX2, NDUFA13, NDUFV2, NDUFAF8, NEU1, MCM8, MTR, MMACHC, IARS2, NDUFS4, ISCA2, NDUFAF2, IARS1, NDUFA6, KLHL7, NDUFA2, MCCC1, MGP, NAXE, MPC1, MRPL12, IFNAR1, NAGLU, IFNAR2, MPV17, LMBRD1, LIAS, MICU1, LMAN2L, MANBA, MOGS, NDUFAF6, NDUFAF4, INPP5K, METTL5, NDUFA8, LRP2, MPI, NPC2, MED25, MDM2, LARS2, NDST1, MTFMT, NAXD, LSS, NIN, KIAA0753, IL6ST, LIPT2, MTHFR, MYMK, NDUFAF3, LRPPRC, MAGI2, KIF7, MCM3AP, NPC1, L2HGDH, NFS1, LIG3, MOCS2, MIPEP, ISG15, NDUFV1, MRPS22, METTL23, MEGF10, ISCA1, MMAA, NBAS, IREB2, MFSD8, NDUFS7, MCCC2, LARS1, MAPKAPK5, IFT140, MLYCD, NDUFS3, NADK2, NDUFAF5, NDUFS8, MYO1H, MGAT2, NANS, MMADHC

Column: Table1.xlsx-Table_4-3-Unnamed_5
Genes (120): SARDH, PIGC, PET100, PANK2, SDHA, PCNT, PSAP, PPP2R3C, OSGEP, PMM2, PCCA, PGAP2, RBCK1, P4HTM, RAB18, PRF1, SCYL2, SBF1, RBM8A, POMK, NTRK1, PRDX1, NUP214, PRODH, PGM3, PDE10A, PROS1, RFT1, PEX26, SGSH, PDSS2, PDP1, PRKDC, SLC12A1, PGM1, PRMT7, SCO2, PARN, PEX13, POMT1, POMC, PDE2A, PHKG2, PSAT1, PITRM1, PIGO, SGPL1, PIGL, PPA2, PEX7, PEX1, PIBF1, PEX12, RAB3GAP1, PEX5, RPIA, SCYL1, PGAP3, RAB27A, RNASEH2A, RTN4IP1, PNPLA8, PDHB, PEX19, PCDH15, PIGM, PCYT2, SDHB, PEX14, PCCB, OGDH, PMPCB, ROGDI, PDHX, SDHD, POMGNT1, PIGH, PEX10, SELENOI, PLA2G6, PIGY, PIGW, PHGDH, RUSC2, NUBPL, OTUD6B, PCSK1, ORAI1, PRORP, RUBCN, PC, PEX6, SACS, PIGV, QDPR, PPT1, RSRC1, PSMB8, PTS, POLG, POMT2, PPCS, PEX3, PCK1, PTRH2, SERAC1, PAH, POLE, RAB3GAP2, PIGF, OPA3, RRM2B, NUP133, PEX2, PSPH, RMND1, PLVAP, RAPSN, SLC12A3, PNPT1

Column: Table1.xlsx-Table_4-3-Unnamed_6
Genes (122): VPS13A, ZBTB11, TSPYL1, SLC25A42, SLC35A1, UCHL1, TIMMDC1, TBCE, SNX14, GCM2, TECPR2, TASP1, CNNM2, YRDC, VARS2, TRAPPC11, SLC9A1, TWNK, WIPI2, SLC46A1, TGFB1, CLPB, TARS2, SLC25A10, SLC35A3, USP53, TP53RK, SOBP, TDP1, TDP2, TYROBP, SLC26A4, UQCC2, SMG9, SLC5A6, TAF13, SLC19A2, TRIP13, SLC31A1, UGT1A1, HESX1, SMO, TSFM, SMARCAL1, SLC25A15, STT3A, TAF2, USP18, GLRA1, WFS1, SNAP29, CPT2, TRNT1, TBX19, DNM1L, GRIA1, ZFYVE26, UNC13D, APOE, VPS41, TPK1, STAR, SMC5, STX11, SLC25A19, UPB1, YARS1, SLC25A3, HTT, SLC33A1, SLC25A36, SQOR, TRAPPC9, STXBP2, SLC39A8, VPS35L, SLC28A1, TANGO2, TMEM70, TRIT1, TRMT1, TMEM67, STT3B, TPP1, TRAPPC12, SURF1, ZNFX1, SPTSSA, SLC44A1, SLC25A20, SUCLG1, ZMPSTE24, TRMT5, VPS13B, TMEM165, SUOX, XPNPEP3, SLC19A3, TELO2, TIMM50, CFH, WASHC4, CAMK2A, TCIRG1, SLC6A19, VPS13D, TMCO1, SLC25A13, TRPM6, SLC35C1, SLC17A5, TBC1D20, SLC45A1, SYT14, SUMF1, THG1L, SUCLA2, TXN2, FTL, STAT1, SLC25A1, STAT2

Column: Table1.xlsx-Table_4-3-Unnamed_7
Genes (122): NEXMIF, CNKSR2, EBP, SLC9A9, ANOS1, KDM6A, GNAQ, WDR45, KCNK9, ACSF3, GK, HPRT1, USP9X, PHF8, DKC1, FRMPD4, AMER1, PDHA1, ABCD1, POLRMT, IFIH1, FAM50A, OTUD5, IKBKG, KLHL15, BRWD3, TICAM1, TLR3, ATP6AP2, TET3, TFE3, RNF213, PROC, DLG3, PIK3CD, SYP, SLC9A6, SLC6A8, ASPNAT, ZFP57, SLC1A3, MTSS2, CLIC2, PHF6, GLRA2, ATP7A, FGFR1, UPF3B, CACNG2, BCOR, XK, SMS, ATP6AP1, BCKDK, RAB39B, OTC, NDP, OPLAH, NDUFA1, AFF2, GPHN, PTH, KDM5C, AP1S2, OCRL, HCCS, RBM10, TREX1, IDH2, GDI1, HCFC1, MID2, RPL10, FGD1, KNSTRN, SLC16A1, FTSJ1, FMR1, EIF2S3, BCAP31, MECP2, CLCN4, TAF1, STS, PQBP1, KIF4A, THOC2, GRIA3, IDS, TMLHE, MAOA, NRAS, MSL3, LAGE3, NDUFB11, HSD17B10, HNRNPH2, IL1RAPL1, RNF113A, PGK1, SSR4, OFD1, UBE2A, ATRX, AIFM1, ZDHHC9, PAK3, COG8, PIK3CA, CUL4B, NLGN3, AVPR2, CEP290, HADHA, DDX3X, HADHB, CHRDL1, NHS, IQSEC2, SPR, MBTPS2, MED12

Column: Table1.xlsx-Table_4-4-Table_4-4_Epilepsy-related_gene_set_from_Macnee_et_al
Genes (92): ATP6AP2, BRAF, ALDH4A1, ADA, ACTG1, AKT1, CA3, ARG1, BRWD3, ATP1A1, ALDH5A1, ALMS1, ATXN2, AKT3, MT-ATP6, AARS1, ATP6V0C, ATXN7, BRAT1, ATP7A, AIRE, ALPP, ADAM22, ASXL3, ATP1A2, ALG13, ARV1, CACNA1C, ASNS, BTD, ARID1B, BSCL2, AFG3L2, C2, AR, C9orf72, ADSL, AICDA, BCL2A1, ACTL6B, ADGRV1, AP4M1, AVP, ATP1A3, ABCC8, ABL1, ASS1, ADAM23, AP4S1, APOE, ZEB2, CACNA1A, ABCC2, AUTS2, BDNF, C3, ABAT, ADAR, CA4, ARHGEF9, ADRA1D, ASPM, ATP2A2, ARFGEF2, AP4B1, CA1, ALDH7A1, ACTB, AP4E1, ATR, ACADS, ATRX, APP, ADGRG1, ALDH3A2, ALG3, ANKRD11, ABCB1, ALG9, ALPL, ATN1, ATP6V1B2, ATXN10, BRD2, ATXN1, ASAH1, ABCD1, ANO10, BCL2, AIMP1, CA2, ARX

Column: Table1.xlsx-Table_4-4-Unnamed_1
Genes (93): CDKN2A, CD24, CYFIP1, CHRNA3, CYP3A5, CLN8, CLCN4, CAPN8, DEAF1, DAB1, CHRNA7, CARS2, CAPN3, CLN6, CREBBP, CUX2, CNTN2, CD59, CBLC, CYP2C9, CACNA2D1, CTSF, CLN5, CSTB, CYP27A1, CNTNAP2, CDKL5, DCX, CHL1, CLCN6, DHDDS, CLCN1, CHRNA4, CYP2D6, CALM1, CD8A, CYP3A4, CERS1, CSMD1, COX8A, CS, CHP1, COL4A2, CCM2, COL18A1, MT-CO1, CACNA2D2, CP, CLPB, CLCN7, CHRNB2, CTSD, CHRFAM7A, CASK, DDX3X, CYCS, CSNK2B, CCND1, CACNA1E, CTNNB1, CHRNA5, CNKSR2, CCDC88A, CFC1, CUL3, ZNHIT3, CASP3, DEPDC5, COQ8A, CANX, MT-CYB, COL4A1, DES, CHRNA6, MT-CO2, CLCN2, CD34, CHD2, CAV2, CRHR1, CD4, CTSB, CYP2C19, CRK, CYP2A6, COL6A2, CSF2, CDKN2B, CSF1R, CACNA1G, CACNA1I, CYFIP2, CLN3

Column: Table1.xlsx-Table_4-4-Unnamed_2
Genes (85): DLG4, GBA1, FOXG1, FLNA, FRRS1L, FKTN, FGF12, DNM1, GH1, EIF2B5, EEF1A2, EIF2B4, EPM2A, DNAJC5, ENO2, FGFR3, EFHC2, FOXP2, ENDOU, DNM1L, GATM, DLG3, GABRB2, GLB1, DMD, GCK, GAD2, FARS2, ERG, EPC2, GJA1, EIF2S3, ELN, FCGR3A, DYRK1A, EXT1, FOSL1, FZD4, DISP1, GABRG3, GABBR2, GFM1, F5, ELP4, GDAP1, GAD1, TCF4, EXT2, FGF21, DOCK7, MARCHF6, ENG, FIG4, GFAP, GABBR1, EHMT1, EIF2AK3, GABRB1, FA2H, GCG, GABRA5, WWOX, FGFR1, GABRA2, ECM1, FGFR2, FBXO28, GABRA1, GABRD, GABRA6, FOXP1, GAMT, FMR1, GABRB3, DYNC1H1, EPHX1, FBN1, GABARAP, SAMD12, DOCK6, GCLC, GGA1, EGFR, FOLR1, GABRG2

Column: Table1.xlsx-Table_4-4-Unnamed_3
Genes (88): GNB1, GRIA2, GPHN, GSTT1, KCNJ11, HRAS, KCNJ16, GNB5, GRIN1, GRIA1, GNAS, KCNIP4, GLRB, KCNC3, IDH2, IQSEC2, GREM1, HAX1, GRIA4, IDS, GNPAT, HEXA, HIP1, ITPA, IL10, KCNAB1, KCNJ10, IGF1, CILK1, HCFC1, KCND3, KCNJ6, GRIA3, GSTM1, IL1B, INS, KCNH5, IRF2BPL, IGBP1, HCN1, GPT2, HNF1B, HSPB1, GLUL, KCNMB1, KCNMA1, KCND2, GLUD1, GPHA2, HCN2, GLI3, GNAO1, GLDC, GLRA1, KCNE1, INVS, IDH1, KANSL1, GOSR2, IL6, KCNA2, KCNB1, GRN, HUWE1, GNAQ, GRIN2D, KCNC1, KCNH1, IER3IP1, KCNC2, GNB2, HSD17B10, KCNA1, HLA-A, GRIN2A, KARS1, GRIN2B, KCNH2, HCN4, KCNAB2, IFNG, KCNE2, HECW2, GRM7, HNRNPC, HLA-B, HNRNPU, GMPPB

Column: Table1.xlsx-Table_4-4-Unnamed_4
Genes (91): KLF4, L1CAM, MBD5, MFN2, LGI4, MIB1, KMT2D, NUCLEOLIN, MAOA, MT-ND1, MTOR, NDP, KCNQ4, KCTD7, MEF2C, LIAS, MAP1B, MC2R, LMNA, MGMT, MAPK3, KIF5A, MLC1, KLF13, KIF4A, NF2, KCNT1, NEDD4L, L2HGDH, NEXMIF, MAPT, KDM5C, NAV1, MFSD8, MYCN, LRP5, MED13L, MTHFR, MYBL1, NARS2, LGI1, KCNT2, MAP2K7, MAOB, NF1, NAPB, MOGS, KCNMB3, MAPK1, LETM1, MBP, KCNQ5, MT-ND3, LIN28A, KRAS, MYB, MPZ, LMNB2, MT-ND6, MYH11, KIF11, MECP2, NEFL, NAGLU, LGI2, NHLRC1, NIPA1, LGI3, KCNQ1, NALCN, EIF2S3, MT-ND5, KRIT1, MAP2, NDUFV1, MAPK8, MT-ND4, KCNQ3, LAMC3, KCNMB2, MYC, MCPH1, NECAP1, KCNQ2, NBEA, NGLY1, MMACHC, NEU1, LAMA2, KIF1A, KIF5C

Column: Table1.xlsx-Table_4-4-Unnamed_5
Genes (92): PTPN11, PRRT2, OLIG2, PIGA, PAK1, PLP1, PMM2, POGZ, PTPA, PRKCG, PDGFB, PSEN2, PTEN, PLA2G6, OPA1, NLRP3, PIK3R2, ACKR4, NSDHL, NPRL2, NIPA2, NSD2, NUS1, PLCB1, PRICKLE2, PKD1, PIGQ, PDGFRB, PMP22, PAK3, NSD1, PPP2R5D, PIGL, NR2F1, PGAP2, PRUNE1, OCLN, PDXP, PRKN, PIGP, PACS2, OPRM1, PPT1, PIK3CA, PTH, PPP3CA, NT5C, OPHN1, PLPBP, NT5C3A, POU5F1, NPRL3, PLXNA2, PRNP, PIGT, PIGV, NTNG1, PAH, NRXN1, PCDH19, PURA, PNPO, PAFAH1B1, PARP1, PIGO, POLG, PHOX2B, PIGN, PARP6, NPY4R, PRKD1, PAX6, NPC1, PNKP, PTPN4, NTRK2, PSEN1, OTUD7A, POMC, PDCD10, NOTCH3, NR4A2, NKX2-1, NPTX2, PDGFRA, POLG2, PHF6, NSF, PDHA1, PPP1CB, NUP62, PIK3R1

Column: Table1.xlsx-Table_4-4-Unnamed_6
Genes (92): RYR3, SERPINA1, SGCE, SPTAN1, RAC1, SDHB, SLC6A4, SEMA6B, S100A1, SETBP1, AFG2A, RAB39B, SNAP25, SMS, SMARCB1, SLC25A22, SPAST, RELN, SMARCA4, SLC2A1, SLC1A3, SCN8A, RORB, RBFOX3, SCN5A, SLC6A5, SOX2, SCN2A, SHANK3, SLC20A2, SLC6A1, SNRPN, SOD2, RYR2, SLC25A4, SLC16A1, SOD1, ROGDI, SDS, SLC12A2, SMC1A, SLC12A5, SNCA, SCN4A, SCN1B, RARS2, SHOX, SCARB2, RENBP, RORA, SAMHD1, SETD1B, SLC19A3, SLC25A12, SFTPD, RTN4IP1, SHH, SRI, RALA, SIK1, SLC6A8, SLC1A4, SMN1, REN, SCN1A, SFTPA1, SLC9A6, SAMD12, SCN11A, SLC4A3, SPTBN2, SLC6A3, RHOBTB2, SLC17A5, SCN3A, SACS, RHEB, SLC12A6, SLC35A2, RMDN1, SCN10A, QARS1, SERPINI1, SCN2B, RFT1, SLC13A5, SLC35A3, RBFOX1, SMARCA2, SNX27, SLC1A2, SCN4B

Column: Table1.xlsx-Table_4-4-Unnamed_7
Genes (87): WDR45, TUBB2A, YWHAE, SUOX, SYNM, VPS13A, SYN1, TCF4, TSC1, TARDBP, UFM1, SYP, TUBG1, ULK1, TRAK1, TUBA1A, STUB1, TRIM8, TOR1A, ZDHHC9, TRIO, WASF1, STX1B, SYN2, ST8SIA2, UBE3A, TERT, YWHAG, TBL1XR1, VARS2, TBC1D24, TWNK, WDR62, STXBP1, UGT1A4, VARS1, SV2A, TLK2, SZT2, VAMP2, WARS1, TTR, SUCLG1, TYMP, UBA5, ST3GAL5, TF, TREM2, TP53, TANC2, VIM, WWOX, TUBB3, TRMT10A, TPP1, TSC2, TARS2, UGT1A6, TRMU, UGT2B7, WDR26, TOR3A, STAT3, TRPM3, TIMM50, TSEN54, WFS1, STRADA, TRH, TBP, WWP2, TUBB2B, UNC80, SUCLA2, TBCK, TCIRG1, SYNGAP1, TBR1, SYNJ1, TNF, VCP, TRIT1, TFAP4, TPM3, ST3GAL3, UCN, VPS53

Column: Table1.xlsx-Table_4-5-Table_4-5_Expression_changes_of_pediatric_epilepsy_genes_between_epilepsy_and_control_groups
Genes (64): NSF, HCN2, SCN1B, PCDH19, YWHAG, CACNA1E, KIF5A, UGDH, SLC6A1, CILK1, STXBP1, STX1B, ALDH7A1, NTRK2, SLC35A2, CPLX1, ARX, SETD1A, GABRB3, ARHGEF9, ARV1, SLC25A22, SETD1B, MAST3, BRAT1, CUX2, ATP1A2, FZR1, GRIN2D, CDK19, GABRA3, SLC1A2, CYFIP2, KCNQ2, EEF1A2, ATP6V1A, PNPO, KCNA2, PIGP, GABRD, SLC13A5, ATP6V0A1, FGF13, CACNA1H, UFSP2, GNAO1, GAD1, SLC38A3, GABRB2, SZT2, GRIN2A, FBXO28, GRIN1, MDH2, SLC12A5, GABRG2, PPP3CA, GABRA1, NAPB, NEUROD2, CDKL5, ST3GAL3, CNPY3, CAD

Column: Table1.xlsx-Table_8-Table_8_Expression_changes_of_genes_associated_with_glutamate_receptor_pathway
Genes (55): DLG3, CACNG7, CRH, FYN, DLG4, CX3CL1, PTK2B, RGS9, CAPN1, NLGN3, SHANK3, CACNG5, DAGLA, CRHBP, SHISA6, GRM7, NLGN2, HOMER2, NECAB2, DAGLB, GRIK4, GRIN2D, GRIK5, SHISA8, GRIN1, CACNG4, UNC13A, GRM4, SSTR1, NEFL, ARC, RASGRF1, GRM3, CDK5R1, EPHB2, CACNG3, GRIN3A, GRM2, APP, GRM6, CPEB4, PRNP, GRIN2A, ADRB2, GRIN2C, NCSTN, CNIH2, MAPK8IP2, GSG1L, CACNG8, RELN, CCL2, GRM8, GRIK3, OPRM1

Column: Table1.xlsx-Table_9-Table_9_Expression_changes_of_genes_associated_with_GABA_receptor_complex_pathway
Genes (13): GABRB3, GABRA1, GABRG2, GABRB2, GABRR3, GABRR2, GABRR1, GABRD, GABRE, GABRA3, GABRG1, GABRA4, GABRQ
